Source: Rummagene, which extracts columns of genes from supplementary tables. Genes are given as human symbols even where the study used another organism, and not in the table's order.

Genes (5): BAG6, C6orf47, CLIC1, GPANK1, PRB3
Column: pone.0359084.s001.docx-0-Code; pone.0359084.s011.docx-0-Group; pone.0359084.s016.docx-0-Group

Paper: PMC13618886
